Gene lists read by software from the paper's tables and supplementary files (Rummagene). Names were converted to human gene symbols, whatever the organism studied; row order is not kept.

Genes (6): C2, C3, C4A, C5, C6, C7
Column: peerj-06-5916-s001.xlsx-season_2016-2017-Unnamed_7; peerj-06-5916-s001.xlsx-season_2017-2018-Unnamed_7
Caption: Native bee raw data.Raw data of native bee specimens collected during the two year study  Click here for additional data file

Paper: PMC6228549
